Paper: PMC8793215
Gene lists read by software from the paper's tables and supplementary files (Rummagene). Names were converted to human gene symbols, whatever the organism studied; row order is not kept.

Column: 13046_2022_2244_MOESM1_ESM.docx-0-Gene
Caption: Human ovarian cancer cell line A**2**  Additional file 1
Genes (8): CCL2, CCL5, CXCL10, DICER1, IL10, IL13, IL2, MMP9
